Paper: PMC8522227
Source: Rummagene, which extracts columns of genes from supplementary tables. Genes are given as human symbols even where the study used another organism, and not in the table's order.

Column: 12893_2021_Article_1351.nxml--Unnamed_11
Caption: 20 cases of primary lung AciCC which located in the lower respiratory tract (Table **1**)  Clinical characteristics of primary lung AciCC located in the lower respiratory tractNDCCCOCACCGCTLiposarcomaMECPAC
Genes (5): QPCT, CCL28, NDP, PACC1, BGLAP
